Paper: PMC8024246
Source: Rummagene, which extracts columns of genes from supplementary tables. Genes are given as human symbols even where the study used another organism, and not in the table's order.

Column: 41419_2021_3644_MOESM9_ESM.xlsx-bv2cor_sig-Column1
Caption: “response to topologically incorrect protein” and “intermediate filament organization” (Fig. 3C and Supplementary Table **S3**)  Table S3
Genes (968): AADAC, AARS1, ABCG4, ABHD8, ABI3BP, ABLIM3, ABR, ACADM, ACAP1, ACBD4, ACBD6, ACLY, ACSF2, ACSS2, ACTMAP, ACVRL1, ADA2, ADAMTS9, ADARB1, ADD3, ADGRB2, ADIPOR1, ADIRF, ADPGK, AGBL5, AGO4, AHRR, AKR1A1, ALDH4A1, ALDH7A1, ALDOC, ALG3, ALKBH5, AMIGO2, AMMECR1L, AMT, ANGEL1, ANGPTL4, ANKRD28, ANKRD34A, ANKRD37, ANO10, ANXA4, APBB1, APH1B, APLF, APOBEC3F, APOL3, APPL2, AQP3, ARAP3, ARHGAP6, ARRB1, ARRDC4, ASAP3, ASIC1, ASMTL, ATG16L2, ATN1, ATP13A1, ATP23, ATP5F1A, ATP5MC2, ATP6V0A4, ATP8B4, ATXN10, ATXN3, AUH, B2M, B3GNT8, BABAM2, BAG3, BAG6, BAIAP3, BATF2, BBS2, BCL2L13, BEX3, BGN, BHLHE41, BKGD, BLACAT1, BLVRB, BMF, BPHL, BTN3A1, C11orf71, C14orf132, C15orf61, C17orf58, C17orf75, C1orf54, C2CD2L, C5AR1, C5orf46, C5orf63, C6orf120, CABYR, CADM4, CALHM2, CAMK1, CAMK1D, CAMK2D, CAMKK1, CAMKMT, CAND2, CAPG, CBX7, CC2D1A, CCDC102A, CCDC120, CCDC144A, CCDC184, CCDC28B, CCDC61, CCDC74A, CCDC92, CCL2, CCN1, CCNG1, CCNH, CCR10, CD55, CD74, CDC14B, CDC42EP3, CDC42EP4, CDC42EP5, CDH18, CDH2, CDH24, CDIN1, CDK18, CDK5RAP3, CDPF1, CDR2L, CEP70, CFB, CFDP1, CGNL1, CHD3, CHKB, CIRBP, CITED2, CLCF1, CLIP2, CLK2, CLN5, CLN8, CLPTM1, CLPTM1L, CMBL, CNTNAP1, COL8A2, COL9A2, COLEC12, COPS4, COPZ1, COQ5, CORO1B, COX6C, COX7C, CPEB4, CPNE7, CPT1A, CPT1C, CRAT, CRBN, CREB3L4, CRLS1, CRYL1, CRYZL1, CSDC2, CSRP1, CSTPP1, CTDNEP1, CTPS1, CTSK, CUL9, CWC27, CXCL14, CYP27B1, CZIB, DALRD3, DBI, DBP, DCAF11, DCAF6, DCHS1, DCTN2, DDAH2, DDIT3, DDX60, DEF6, DEGS1, DENND11, DENND6A, DEPP1, DERL1, DGLUCY, DHRS2, DHRS7, DHX58, DIAPH2, DIPK2A, DLG1, DLG3, DMAC2L, DNAH17, DNAJB14, DNAJC14, DNAJC19, DNAJC3, DNM1, DNMT3A, DPP10, DPYSL4, DRAM1, DRC12, DTNA, DTNBP1, DTX3, DTX3L, DUSP3, DVL2, DYRK3, E2F5, ECE1, ECHDC2, ECM1, EEF1AKMT1, EEPD1, EFHC1, EFNB3, EHMT2, EIF2D, EIF4A2, ELK1, ELL2, ELOA, ELOVL5, EMC3, EMC7, EML2, ENG, ENOX1, ENTPD3, EPGN, ERAP1, ERCC2, ERCC5, ERG28, ERGIC1, ETFDH, EXOC4, EZH1, F2R, FAHD2B, FAM124A, FAM131C, FAM149B1, FAM167A, FAM228B, FBLN1, FBLN7, FBXO30, FCHSD1, FCHSD2, FCSK, FDXR, FES, FEZ1, FHOD3, FKBP1B, FKRP, FLCN, FLOT1, FLRT3, FLT3LG, FN3K, FNTA, FOCAD, FOXF1, FRMD3, FRMD4A, FRMD5, FRY, FSTL3, FUOM, FXR1, FYCO1, FZD8, GABBR1, GAL3ST4, GALK1, GALK2, GALNT13, GALNT14, GALT, GARNL3, GATD3, GCA, GCLC, GCLM, GDF5, GDPGP1, GEMIN8, GFOD1, GFPT2, GLA, GMPPA, GMPR, GNG7, GOLGA1, GOLGA6L9, GOLGA8H, GOLGA8J, GOLGA8K, GORAB, GPBP1, GPR153, GPR37, GPRASP1, GPRASP2, GPRC5B, GRIPAP1, GSDME, GSN, GSTM2, GSTM4, GTF2H5, GULP1, GUSB, H1-0, H1-2, H2AC6, H2BC12, H2BC9, H3C4, H3C6, H4C16, HACD4, HAPSTR1, HCFC1R1, HDAC10, HDAC11, HDAC5, HDAC6, HDAC9, HDDC3, HELZ2, HEMK1, HEXD, HIBADH, HIF3A, HIKESHI, HLA-B, HMGCL, HOXC4, HOXD4, HPS1, HPS3, HPS4, HS1BP3, HSD17B8, HSP90B1, HSPA1L, HSPB8, HTR2A, HTR2B, HYOU1, ICAM1, IFI16, IFI35, IFIH1, IFNGR2, IFT172, IFT27, IFT74, IFTAP, IGDCC4, IKBKE, IL11RA, IL13RA2, IL17RC, IL23A, IL27RA, IL32, IL33, IL34, IL4I1, IMPDH2, INTS3, INTS8, IQCK, IRF2, ISCA2, IST1, ISYNA1, ITGA7, ITGB1BP2, ITGB8, ITPKC, KAT8, KCNAB3, KCND1, KCNK2, KCNK6, KCNQ3, KCTD5, KDM4D, KIAA0513, KIRREL3, KLHDC8B, KLHL21, KLHL36, KLHL4, KRABD3, KYAT1, LACTB, LAPTM4B, LBH, LCORL, LCTL, LDAH, LDLRAD4, LGALS3, LIMD2, LIPT1, LIX1L, LMO4, LOC728743, LONRF1, LRFN1, LRIG1, LRP12, LRRC17, LRRC20, LRRC49, LRRC75A, LRRC75B, LRRC8A, LRRN4CL, LRSAM1, LTBP2, LTBP4, LTC4S, LVRN, MACO1, MACROD1, MAFK, MAGI2, MAL2, MAN2C1, MANBA, MANF, MAP10, MAP1LC3A, MAP2K5, MAP3K6, MAPK3, MATCAP1, MBD4, MCFD2, MCPH1, MDK, ME2, ME3, MED12L, MED28, MEF2D, METTL21A, METTL6, MFSD12, MGAT1, MGST3, MICALL2, MIER3, MINDY1, MINPP1, MITD1, MKNK1, MKS1, MLH3, MMAB, MMP10, MMP11, MMP17, MMP19, MOB3C, MOV10, MRO, MRPL16, MRPL48, MRPS14, MSX2, MTA1, MTA3, MTERF2, MTIF3, MTMR11, MTMR4, MVB12A, MYCBPAP, MYL6B, MYO10, MYO18A, MYO1E, MYOM3, NAALAD2, NAB2, NACAD, NANP, NAV2, NBEAL2, NDRG3, NDUFS2, NDUFS4, NEB, NEFL, NEFM, NEK3, NENF, NEURL1, NFE2L3, NFIB, NFKB2, NHSL3, NIPSNAP1, NIPSNAP2, NKIRAS1, NMNAT1, NMT2, NOXO1, NPEPPS, NRDC, NSMCE2, NUDT12, NUDT17, OGDHL, OGFRL1, OLFML2A, OLR1, OPTN, OSBPL7, OSMR, OTUD5, PABIR3, PABPC1, PACS1, PACS2, PACSIN3, PAIP2B, PALM3, PAPLN, PAQR6, PAQR8, PARP10, PARP14, PARP8, PARP9, PATL1, PATZ1, PBX2, PCCA, PCCB, PCDH10, PCDH9, PCDHA4, PCDHB2, PCED1A, PCIF1, PCOLCE, PCSK5, PCYT2, PDE1C, PDE5A, PDE6G, PDIA6, PDK4, PDLIM1, PDZD7, PECR, PEPD, PER3, PEX11A, PF4, PFDN4, PFKFB3, PGAM2, PGF, PGM2L1, PGRMC1, PHC1, PHF1, PHF11, PHF12, PHKA2, PHLDB3, PHYKPL, PIAS3, PID1, PIGB, PIGG, PIM1, PKIG, PKN1, PLAAT4, PLAC1, PLAUR, PLCD1, PLD2, PLEKHA4, PLK2, PLOD2, PLPP3, PLPP4, PLPP6, PLTP, PLXDC2, PLXNA4, PMEPA1, PML, PNMA8B, POGLUT2, POLL, POLR2G, POLR2M, POLR3GL, POU6F1, PPM1M, PPP1R21, PPP1R3E, PPP2R5A, PRELP, PRKCH, PRPF40B, PRPS1, PRR3, PRRT2, PRXL2A, PSMB10, PSMB8, PSMB9, PSME1, PTHLH, PTN, PTPN3, PTPRG, PVR, PXYLP1, PYCARD, PYGL, PYGM, QTMAN, R3HDM2, RAB13, RAB29, RABGGTB, RAC3, RAD1, RALGPS1, RASA4B, RASGRF2, RASSF3, RASSF4, RBIS, RBM5, RBM7, RCOR2, REEP2, RELB, RFX2, RGL2, RGPD1, RGS14, RHBDF2, RHOJ, RHPN1, RILP, RINL, RITA1, RMDN3, RND2, RNF10, RNF115, RNF121, RNF128, RNF168, RNF170, RNF207, RNF208, RNF212, ROBO3, RPL36, RPL36A, RPL39, RPS27L, RPUSD3, RRAS, RSPH9, RTN4RL2, RUFY1, RXRA, RXRB, S100A4, S1PR5, SACK1H, SALL2, SAMD14, SARM1, SAV1, SCAI, SCCPDH, SCNN1D, SDCBP, SELENON, SEMA3B, SEMA3D, SEMA6B, SENP7, SEPSECS, SERINC1, SERPINE2, SESN3, SETD7, SFRP1, SGSM2, SH2B2, SH3YL1, SHFL, SIGIRR, SIPA1L1, SIRPA, SKAP2, SKIC2, SLA, SLC14A1, SLC19A2, SLC22A1, SLC22A15, SLC22A3, SLC24A1, SLC25A3, SLC27A3, SLC30A1, SLC35B2, SLC35C1, SLC35D2, SLC35E1, SLC39A11, SLC39A6, SLC39A8, SLC45A1, SLC4A4, SLC50A1, SLC51A, SLC52A2, SLC66A3, SLC6A6, SLC9A9, SLF2, SLFNL1, SMAD2, SMAD3, SMAD7, SMARCC2, SMARCD3, SMIM19, SMIM20, SMTNL1, SNAI1, SNAP23, SNX15, SNX6, SNX7, SOCS1, SORCS1, SPAG1, SPAG16, SPATS2L, SPCS3, SPDL1, SPEG, SPG21, SPON1, SPPL3, SREBF2, SRPRB, SRPX, SS18L1, SSH3, ST13, STAC3, STAP2, STARD10, STARD8, STAT5A, STAT6, STAU2, STK3, STK36, STMN3, STX1B, STX3, SUFU, SV2A, SYBU, SYNGR1, SYNGR3, SYNM, SYT7, TAB1, TAF13, TAF1D, TAFA3, TAFA5, TAMALIN, TAPBP, TARS2, TARS3, TBC1D17, TBC1D22B, TBC1D25, TBL1XR1, TCEA3, TCEAL3, TCF25, TCF7L1, TCN2, TCTA, TCTN3, TECPR1, TEF, TFRC, TGFB1I1, THBS3, THOC6, TIPE1, TLE1, TLE3, TLE4, TLL1, TM2D2, TM6SF1, TM7SF2, TMCO4, TMEM119, TMEM127, TMEM130, TMEM144, TMEM14B, TMEM154, TMEM169, TMEM200B, TMEM218, TMEM255B, TMEM53, TMEM54, TMEM68, TMEM8B, TMEM91, TMTC2, TNC, TNFAIP2, TNFAIP8, TNFRSF10D, TNFRSF14, TNFRSF19, TNFRSF1B, TNFRSF9, TNFSF12, TNIP1, TNNC2, TNS2, TNS3, TOR1A, TP53, TRAF7, TRAPPC9, TRIM14, TRIM21, TRIM22, TRIM29, TRIM37, TRIM45, TRIM47, TRMT11, TRMT112, TRMT1L, TRMT44, TRMT5, TRPV3, TSLP, TSPOAP1, TTC12, TTC31, TTC8, TUBGCP6, TXNDC11, TXNIP, TYK2, UAP1L1, UBA7, UBASH3B, UBE2D4, UBE2E2, UBE2L6, UCN2, UGCG, UPP1, USP30, USP45, USP53, VAMP5, VAT1L, VCAM1, VCF2, VEGFA, VEGFB, VEZT, VILL, VMA22, VPS11, VPS26C, VPS35L, VPS37D, VPS52, VTN, VWA1, WDR19, WDR59, WDR6, WDR70, WDR83, WDTC1, WTAP, XPC, XPNPEP1, XRCC4, XYLT1, ZBTB12, ZBTB22, ZBTB43, ZCCHC7, ZDHHC7, ZFP90, ZMYM3, ZNF18, ZNF185, ZNF22, ZNF25, ZNF280D, ZNF320, ZNF324B, ZNF333, ZNF438, ZNF442, ZNF564, ZNF608, ZNF707, ZNF746, ZNF75A, ZNF768, ZNF774, ZPLD1, ZSCAN26, ZSCAN30
